Gene lists read by software from the paper's tables and supplementary files (Rummagene). Names were converted to human gene symbols, whatever the organism studied; row order is not kept.

Genes (5): ANGPT1, BGLAP, GAPDH, SPP1, VEGFA
Column: mmc1.docx-0-Target_gene

Paper: PMC10788619
